Paper: PMC7955067 (part 2 of 2)
Gene lists read by software from the paper's tables and supplementary files (Rummagene). Names were converted to human gene symbols, whatever the organism studied; row order is not kept.

Column: 41467_2021_21898_MOESM6_ESM.xls-ComBat-Unnamed_21
Caption: using CRISPRcleanR compared to CCR-JACKS (largest p-value 1.0e-14, proportion test) or CERES (largest p-value **3**)  Supplementary Data 3
Genes (200): APEX2 FBXO42 TCF3 VPS4A EFR3A ZNF296 VPS4B GSE1 FGFR3 STAT3 KLHDC3 SDF2L1 ECHS1 DUSP4 HNF1A CDIN1 CCND2 ZNF521 XPR1 FEM1C NRAS MAF HIPK3 POU2F3 MEF2C L3MBTL1 RHOF RXRA MET TMEM201 CSTF2 CORO1A RAB21 IDE SMCHD1 RAF1 SMARCA2 SPI1 FOXA2 CEBPA RELA POU2AF3 NUP37 TP53 TAS2R10 PSMD10 ZSWIM7 AGPAT1 BNC2 SNAI2 UBIAD1 PIK3CA PAK2 STAG1 FURIN STAT2 LIN7B ENTR1 LRP8 KRAS TLE2 MICU1 TTC7A MEF2B TRIM11 KLLN TBX3 SAMD4B ACOX1 DUSP1 CEP78 SEC24C CLTB CDX2 IRF9 WDR73 BCL2 TCF7L2 SCAP SKIC2 C17orf58 TULP1 EEF1AKMT2 NCOA4 DTL SEPHS2 GRHPR CLK2 SLC39A6 ZEB2 SLC30A9 PAX7 OTX2 MASTL PSMB5 GPBAR1 ANKRD54 GNAI2 PRDX6 SLC12A7 NFKB1 HOXC10 SLC20A1 SEC23B SLC16A1 PIM2 KIF5A EAF2 KCNK12 SLC5A3 IRF2BP2 SQSTM1 UBE2Q1 IL6ST LDHB FGF19 SRD5A3 CHM CHUK XBP1 ERBB2 SCFD2 ACSL4 SOX2 VDAC2 MDM4 SPTSSA ELF3 BRAF DOCK5 ISG15 PIK3CB DBP ERBB3 VGLL3 BATF3 PHLDB1 PPM1D GAB1 TMEM164 IRS1 CD46 THAP3 LIPM P4HA3 CCND1 ZBTB38 POU2AF2 ATXN7 ITSN2 SMAD7 E2F3 POGZ SKIC3 BCL6 MDM2 SOX11 WRN PDS5A DUSP5 SLC25A28 RASA2 SLC4A8 UROS FAIM TP63 NFIB DERL1 SEC23A LRRC57 ARHGDIA GCLC PARD6B UXS1 IGF1R PDRG1 SACK1D DMXL1 SCYL1 WSB2 STXBP3 UAP1 IRF2 CDCA8 LMNA MZT1 MCEE KDELR1 SMARCAL1 SSH1 ZEB1 DOCK2 JUP SATB2 ARID1B ALDH18A1 PSAT1 PTDSS2 CCNE1 RUNX1T1

Column: 41467_2021_21898_MOESM6_ESM.xls-ComBat_QN-Unnamed_1
Caption: using CRISPRcleanR compared to CCR-JACKS (largest p-value 1.0e-14, proportion test) or CERES (largest p-value **3**)  Supplementary Data 3
Genes (276): PARPBP MEF2B RAB21 CRTC3 P4HA3 SEC24C LRP8 HES1 SREBF1 STXBP3 POU2AF2 CD46 PHLDB1 SKIC3 SPTSSA HSD17B12 NIT1 MDM4 STAG1 ARHGEF2 VSTM2L MYLIP SKP2 GAB1 HDAC1 DERL1 MYB SLC12A7 TBC1D10B BATF3 PSMB5 C17orf58 PRKRA ISG15 TGM1 HIPK3 CDK4 CDIN1 PAPSS1 SLC25A47 THAP3 IL10RB GPBAR1 RELA USP28 EBF1 CIAO2A TCF7L2 EFR3A SLC25A28 DNM1 GSE1 UBIAD1 RCN2 ELF3 CITED2 SERF2 PSMD10 SCYL1 RAB34 PRDX6 XKR7 ARL4C UXS1 ARSA IDE SPATS1 TULP1 SNAI2 DOCK2 USP18 FBXL5 CCNE1 TCF3 GNAI2 PPM1D SLC33A1 PTDSS2 MAGEH1 VDAC2 ZNF138 SMARCA2 MDM2 ARL4D DRP2 CASS4 ARHGDIA LMNA IRS1 CFLAR LIFR MAP3K20 SIRT7 ACOX1 WRN BUD31 RUNX2 RUNX1T1 ZSWIM7 NRAS FAR1 RDH10 B3GALT4 FGFR1 KLHDC3 FIS1 DHRS1 KCNK12 FAM9A PPA2 AGPAT1 OTX2 EIF2AK4 MEF2C CHM TAF7L CCND1 RAB4A GFI1 BAMBI TMEM240 NMNAT1 MAF IL6ST FAIM WSB2 RASA2 TMEM170B CTBP1 TBX3 TLE3 LDB1 ERBB2 SPI1 SOX11 E2F3 SYVN1 SSH1 SACK1D IRF2BP2 PCDHGC3 PIM2 SLC38A2 SLC23A3 DBP ZEB2 SP110 KLF4 LRP1B C7orf25 KLLN JUP POU2AF3 CHKA SLC71A2 ALG12 RALY SLC30A9 TMEM201 PRPS2 KDELR2 PIK3CA MICU1 KCTD4 SMARCAL1 RAF1 ENTR1 RHOF SURF4 DMXL1 RAB18 COPS9 GTSE1 PDGFRA SOX2 PIK3CB ZNF521 DHRS4 RAD54L2 ZEB1 SQSTM1 BCL6 MET NAMPT AK2 L3MBTL1 DUSP4 CCND2 SCLY FOXR1 UAP1 SEPHS2 FECH NUP37 FOXA1 HMGA2 CLK2 SLC27A2 LIPM CRTC2 XPR1 PARD6B UROS FBXO36 XBP1 PPCDC SNAP29 MIEN1 NFKB1 IKBKG HNF1A ZNF728 UMPS IL36A DLL1 CEP78 MCL1 IGF1R SKIC2 TP73 BANK1 SLC16A1 TBC1D20 TP53 SMAD7 DUSP1 CXCR5 TXNL1 CEBPA SLC5A3 FBXO42 CSTF2 NFIB CNR1 KDELR1 ZBTB38 CLTB UBE2Q1 TP63 EML4 TTC7A PDS5A ADTRP ARID1B POU2F3 SLC39A6 PUS3 LRRC57 STAT3 DKK1 SLC20A1 KRAS PAK2 IRAK1 SOS1 SATB2 BRAF VGF CDX2 SEC23A ACSL4 DPM2 CDK6 THAP7 CUL4B YAP1 SCAP PAX3 DOCK5 NLRP4 VPS4B PCNA ITPRIPL1 PSAT1 BCL2 CTNNB1

Column: 41467_2021_21898_MOESM6_ESM.xls-ComBat_QN-Unnamed_11
Caption: using CRISPRcleanR compared to CCR-JACKS (largest p-value 1.0e-14, proportion test) or CERES (largest p-value **3**)  Supplementary Data 3
Genes (206): RUSC1 SAXO2 SLC12A7 CTBP1 ZNF429 ISG15 KCNK12 TGM1 FOXA1 EFR3A VDAC2 EEF1AKMT2 IGF1R CASS4 ACVR1B PTRH2 SLC39A6 ELF3 CDK4 STAT3 HDAC1 POU2F3 SNX29 LMNA H2AC15 CD46 NACA MIEN1 NABP2 YRDC TP53 CPD RPS16 FLVCR1 PDRG1 MET CA5A SNRPE TFAP2A PPWD1 BAMBI THAP7 WRAP73 RCN2 ACSL4 XBP1 RAB34 UBE2Q1 KIF5A PSMA3 ARHGDIA TTC7A SLC4A1AP CDIN1 ELF4 ENTR1 AGPAT1 WRN SPI1 FLI1 NMNAT1 SMARCA2 FGFR1 UROS RAB18 PIK3CB DRP2 SOX11 BCR FAM9A JUP CCND2 CRTC3 SLC33A1 GAB1 TES NPB NFKB1 DOCK5 ARID1B SYVN1 RBAK RAB21 IFNA4 SATB2 BCL6 ZEB1 RPL17 STAT2 PUS3 ATP6V1B2 GNAQ SEC23A TCF3 KRT83 PPM1D KLK15 DUSP1 PARD6B MZT1 UXS1 CLK2 PDE12 TMEM80 VPS4B SLC4A8 SPRING1 HYCC2 ITPRIPL1 PIP5K1B CHKA AVEN STAG1 FBXO42 ZNF728 DONSON PTDSS2 PAFAH1B1 POU2AF3 IRF9 CDH1 MDM2 RUNX2 MEF2B E2F3 NRAS MYLIP TEKT4 PSAT1 RHOF SURF4 RPGRIP1 HIPK3 TUBA1A IRF2BP2 RAB23 ZEB2 KDELR2 IRS1 HYKK PAK2 SLC16A1 ERBB2 ALDH18A1 ZSWIM7 PCNA RASA2 RUNX1T1 RAF1 HNF1A DHRS1 CHD7 SPTSSA LTO1 XPR1 ATXN7 VSTM2L SMAD7 CHM GALK2 POU2AF2 SCLY TCF7L2 PRR7 MDM4 DLL1 CCNE1 LRP8 FBXO36 PTDSS1 RELB ASCL5 PEX12 PSMB5 MAF IL10RB TBXT NR3C1 NFIB RXRA CSTF2 SQSTM1 SPOCK3 ANKH FOXA2 RALY HOXB13 PCNP NOCT CPSF4 KRAS ITSN2 PDS5A SLC25A28 ZBTB38 MASTL PIK3CA CCND1 FAM149B1 TDP2 MKRN2OS SNRPD2 CEBPA FBXL5 STEEP1 TUBB4B

Column: 41467_2021_21898_MOESM6_ESM.xls-ComBat_QN-Unnamed_21
Caption: using CRISPRcleanR compared to CCR-JACKS (largest p-value 1.0e-14, proportion test) or CERES (largest p-value **3**)  Supplementary Data 3
Genes (207): ENTR1 CCNE1 IL6ST TMEM164 MBD6 GCLC GNAI2 PIM2 FGF19 HNF1A UBIAD1 CD46 XBP1 ZNF138 SDF2L1 PDS5A TP53 PIK3CA SLC30A9 SQSTM1 VPS4A CHM ERBB3 BCL2 SMARCA2 TRIM11 MAF TCF7L2 KLHDC3 SAMD4B AGPAT2 DTL MCEE SATB2 POGZ RAB21 ISG15 SOX2 TMEM201 UXS1 CEP78 MAGEH1 POU2AF2 ECHS1 NCOA4 DOCK5 PAK2 ZBTB38 NUP37 ACOX1 MET IRF2 PIK3CB GSE1 TP63 PHLDB1 STAT5B E2F3 IRS1 GAB1 NRAS SSH1 PSAT1 ZEB1 KRAS DUSP4 STAT2 RASA2 MDM4 ANKRD54 APEX2 PDRG1 SEC23B IDE GRHPR SKIC2 GPBAR1 FAIM SLC4A8 UAP1 CLK2 WSB2 KLLN VPS4B HYCC2 MDM2 SMAD7 SACK1D SEC23A CEBPA PARD6B ITSN2 SCYL1 JUP HIPK3 KDELR1 FGFR3 SPTSSA ACSL4 UBE2Q1 LIPM ATXN7 ELF3 BRAF SPI1 STAT3 FBXO42 LRP8 FOXA2 CLTB SEPHS2 DMXL1 WRN CSTF2 KIF5A POU2AF3 ZSWIM7 SCFD2 RHOF STAG1 POU2F3 RELA SLC20A1 MEF2B ZEB2 MZT1 SNAP29 IRX2 SNAI2 SLC16A1 MASTL NFIB UROS OTX2 CDIN1 DBP CCND2 FURIN SKIC3 ERBB2 TAS2R10 LMNA FEM1C HOXC10 C17orf58 PAX7 TULP1 BNC2 DERL1 BATF3 WDR73 ARID1B SCAP SLC12A7 LDHB VDAC2 TBX3 DOCK2 TTC7A ALDH18A1 MEF2C DUSP5 ARHGDIA SLC39A6 PTDSS2 SLC38A2 PSMD10 RXRA RUNX1T1 CDCA8 CCND1 L3MBTL1 THAP3 DUSP1 XPR1 SLC25A28 ALG12 SMCHD1 STXBP3 SEC24C TCF3 EEF1AKMT2 PPM1D ZNF296 EAF2 PSMB5 AGPAT1 KBTBD2 KCNK12 RAF1 SLC5A3 IGF1R CHUK MICU1 SRD5A3 VGLL3 CORO1A ZNF521 SLC6A6 IRF2BP2 NFKB1 EFR3A BCL6 P4HA3 LRRC57 SOX11 SMARCAL1

Column: 41467_2021_21898_MOESM6_ESM.xls-ComBat_QN_PC1-Unnamed_1
Caption: using CRISPRcleanR compared to CCR-JACKS (largest p-value 1.0e-14, proportion test) or CERES (largest p-value **3**)  Supplementary Data 3
Genes (280): SSH1 NMNAT1 SLC38A2 SNAP29 SKP2 CUL4B KCNK12 RHOF SLC25A47 SLC20A1 RASA2 LMNA JUP ZMYND8 ELF3 YAP1 POLR3A VGF RALY DHRS1 DPM2 DOCK5 PAX3 SIRT7 ARHGEF2 SCYL1 OTX2 MYB IL36A DUSP1 SLC23A3 NEDD4L LPGAT1 HES1 NABP2 DERL1 STAG1 TXNL1 ZNF138 STXBP3 DLL1 PHLDB1 FAR1 XKR7 HIPK3 CD46 HOXC10 THAP7 RDH10 KDELR1 SLC12A7 IL6ST RELA ZNF521 PSMB5 TLE3 LRRC1 LRRC57 FOXR1 ZNF728 CSTF2 BATF3 DLX1 NAMPT GSE1 TBC1D10B SMAD7 TCF3 BUD31 CDK6 E2F3 CCND1 IRS1 FAHD1 SP110 SPATS1 FGFR1 POU2AF2 SLC16A1 SNAI2 XPR1 ALDH18A1 SLC25A28 DUSP4 PDS5A ADTRP MEF2C TP53 TDP2 CDIN1 CASS4 CCNE1 VSTM2L NRAS KCTD4 GPBAR1 SLC5A3 XBP1 CNR1 TP63 CEBPA ZDHHC17 ALG12 MDM4 RCN2 PPWD1 SMCHD1 RUNX1T1 DBP TMEM240 KLLN PARD6B SOX2 PIK3CA LDB1 PIM2 UAP1 POU2AF3 PSMB6 SATB2 DNM1 RUNX2 CTBP1 TUBB4B SYVN1 PUS3 TP73 MAGEH1 SOX11 MOK EIF2AK4 MEF2B LRP8 SEC23A NIT1 MDM2 LIPM LIFR SOS1 VPS4B GTSE1 CXCR5 STAT3 ARL4D ARHGDIA MCL1 ZSWIM7 SRD5A3 BCL2 KLF4 FECH MET MAF C7orf25 THAP3 IKBKG MAP3K20 SPI1 SEPHS2 EFR3A ARID1B DMXL1 NFKB1 PRDX6 NFIB AK2 IL10RB FBXO42 HMGA2 PAK2 COPS9 ZEB2 PIK3CB CTNNB1 PCNA USP18 ARL4C ENTR1 BCL6 P4HA3 TMEM201 SLC33A1 CCND2 KLHDC3 PSAT1 KDELR2 RAB34 TBX3 FAIM CDK4 SURF4 IDE PRPS2 CRTC2 TTC7A IRAK1 ITPRIPL1 PPM1D FAM9A ACSL4 PSMD10 IRF2BP2 PPA2 HSD17B12 UMPS HRAS USP28 UXS1 VGLL3 SCAP TBC1D20 VDAC2 ERBB2 MIEN1 LTO1 DRP2 DKK1 UBIAD1 B3GALT4 MYLIP TFAP2C BRAF SKIC2 MPI CRTC3 SLC30A9 HDAC1 PTDSS2 BAMBI TMEM170B PCDHGC3 RELB WRN SMARCA2 EML4 SMARCAL1 EBF1 KRAS DUSP9 NUP37 SQSTM1 AGPAT1 TAF7L RAD54L2 CHM UROS PARPBP UBE2Z DOCK2 RAB4A CIAO2A TCF7L2 SLC39A6 FOXA1 IGF1R RAB21 KBTBD2 GAB1 SERF2 WSB2 PPCDC MICU1 ZEB1 SKIC3 RAF1 ISG15 L3MBTL1 PDGFRA SPTSSA CEP78 TGM1 ZBTB38 SACK1D CLTB FBXL5 NLRP4 GFI1 POU2F3 SEC24C CFLAR

Column: 41467_2021_21898_MOESM6_ESM.xls-ComBat_QN_PC1-Unnamed_11
Caption: using CRISPRcleanR compared to CCR-JACKS (largest p-value 1.0e-14, proportion test) or CERES (largest p-value **3**)  Supplementary Data 3
Genes (194): CCND2 PCNA SLC4A8 RAB23 PPM1D ZSWIM7 KCNK12 STAT2 IRF9 MKRN2OS CEBPA TTC7A DLL1 KRT83 XBP1 PPWD1 CPD PRR7 SPOCK3 XPNPEP1 KIF5A SAXO2 VPS4B TUBB4B SURF4 TDP2 STAG1 CDK4 PTDSS1 ITPRIPL1 WRN RASA2 RAB18 ZMYND8 IL10RB RAB34 BAMBI RPS16 RUNX2 FOXA1 AGPAT1 SMAD7 HOXB13 ARID1B CD46 CA5A ACVR1B POU2AF2 IRF2BP2 DONSON UBE2Q1 UXS1 RAB21 NRAS SLC33A1 KDELR2 ZNF728 GRHPR LRP8 PEX12 HYKK ATP6V1B2 ZBTB38 SNX29 TEKT4 PIP5K1B ZEB2 RAF1 ITPA VDAC2 NR3C1 LMNA STAT3 ELF4 MAF IRS1 DRP2 TCF7L2 PSMA3 UROS TGM1 PUS3 HDAC1 MASTL MIEN1 SNRPD2 POU2AF3 PCNP CCND1 ACSL4 FOXA2 FAM9A TES FBXO36 STEEP1 RELB NABP2 JUP ME1 DUSP1 SCLY PAFAH1B1 MET PTDSS2 CTBP1 SMARCA2 NMNAT1 SPRING1 FLVCR1 TBXT H2AC15 ITSN2 KRAS SNRPE NPB LRRC57 ISG15 MZT1 RXRA TP53 VSTM2L SQSTM1 MEF2B BCR PTRH2 SLC12A7 FAM149B1 SLC16A1 CASS4 MDM2 XPR1 AVEN FLI1 GNAQ ERBB2 MYLIP ASCL5 RCN2 SYVN1 RHOF NFIB PARD6B EFR3A WRAP73 RUSC1 ANKH GALK2 LRRC1 MDM4 DOCK5 ENTR1 FGFR1 ELF3 GAB1 RPGRIP1 CHD7 NFKB1 MYB RUNX1T1 SLC4A1AP PDRG1 RBAK ARHGDIA THAP7 YRDC IFNA4 ZNF324 KLK15 FBXO42 SATB2 RALY PIK3CA HYCC2 BCL6 SLC39A6 TUBA1A DHRS1 ZEB1 E2F3 PAK2 SPI1 PSMB5 CHKA SOS1 POU2F3 FBXL5 PDS5A IGF1R SEC23A CDIN1 ITGB5 ALDH18A1 HNF1A LTO1

Column: 41467_2021_21898_MOESM6_ESM.xls-ComBat_QN_PC1-Unnamed_21
Caption: using CRISPRcleanR compared to CCR-JACKS (largest p-value 1.0e-14, proportion test) or CERES (largest p-value **3**)  Supplementary Data 3
Genes (182): ZNF521 TUBB4B SSH1 CSTF2 CHM SEC23A PIK3CA DLL1 MAF NCOA4 ZNF296 DERL1 NUP37 SEC24C LIPM PAK2 TP53 FBXO42 ZEB2 IRF2 CDIN1 WDR73 FEM1C SKIC3 PSMB5 RHOF CD46 GPBAR1 SMARCAL1 TMEM164 NIT1 JUP TBX3 MET PDS5A P4HA3 ACSL4 PTDSS2 THAP3 COPS9 ARID1B C17orf58 VPS4A SRD5A3 VDAC2 SLC12A7 TTC7A MAML2 KRAS DUSP5 IRF2BP2 ECHS1 TP63 MAGEH1 PSAT1 AGPAT1 GRHPR SKIC2 MDM4 PIM2 BNC2 FZD5 RXRA POU2F3 MBD6 TCF7L2 SMAD7 POU2AF3 UXS1 WSB2 ALDH18A1 SAMD4B CEBPA SLC25A28 LMNA EIF2S3 STAG1 PAX7 RUNX2 MDM2 ERBB3 UAP1 KDELR1 SMARCA2 DOCK5 BATF3 XBP1 PIK3CB ELF3 SACK1D SNAI2 HOXC10 SLC4A8 DUSP4 PSMD10 GAB1 E2F3 POU2AF2 CCND1 RUNX1T1 LRP8 BCL2 XPR1 AGPAT2 SDF2L1 BRAF KLLN CLTB SEPHS2 TAS2R10 UROS SQSTM1 ZSWIM7 IRS1 NFKB1 ISG15 KBTBD2 TMEM201 SPTSSA SLC16A1 ZEB1 IGF1R IDE PARD6B CCNE1 MYLIP ANKRD54 CDCA8 OTX2 DOCK2 KLHDC3 SLC39A6 ZBTB38 MICU1 NRAS SCFD2 ERBB2 SLC5A3 STAT3 SMCHD1 VPS4B STAT5B NFIB SLC30A9 HIPK3 STAT2 RAB21 ENTR1 KIF5A TFAP2C HES1 SATB2 UBIAD1 FGF19 PPM1D RASA2 L3MBTL1 LDHB GCLC EFR3A LRRC57 DUSP1 DMXL1 WRN MZT1 MEF2B CCND2 SEC23B FGFR3 EAF2 RAF1 CEP78 SCYL1 DKK1 SLC20A1 ARHGDIA KCNK12 ACOX1 ITSN2 BCL6 PHLDB1 SPI1

Column: 41467_2021_21898_MOESM6_ESM.xls-ComBat_QN_PC1_PC2-Unnamed_1
Caption: using CRISPRcleanR compared to CCR-JACKS (largest p-value 1.0e-14, proportion test) or CERES (largest p-value **3**)  Supplementary Data 3
Genes (270): RAB18 POLR3A PPWD1 CD46 DUSP1 WRN PUS3 SLC23A3 DPM2 BCL6 ZMYND8 HES1 FAIM ZNF728 SLC39A6 ARL4D TBC1D20 JUP EFR3A GAB1 DBP UAP1 HDAC1 E2F3 NLRP4 SMAD7 PCNA ENTR1 DOCK5 CEBPA SRD5A3 KDELR2 PSAT1 TCF7L2 ARHGEF2 SYVN1 AK2 VSTM2L KLLN DLX1 ZEB1 CTBP1 TMEM201 CRTC3 USP28 DLL1 ZEB2 IRS1 PIM2 L3MBTL1 CHM SMARCA2 PSMD10 IL6ST LRP8 MDM4 NGLY1 CRTC2 SOX11 HSPA9 MYB CIAO2A CXCR5 IDE SNAI2 CTNNB1 YAP1 FURIN EBF1 LRRC57 MEF2C B3GALT4 KCNK12 SKIC2 SAMD4B SMARCAL1 PSPC1 CDIN1 SLC25A28 SLC12A7 KDELR1 LDB1 STAG1 EML4 RALY PARD6B FAR1 TBC1D10B MYLIP WSB2 CASS4 MCL1 ACSL4 HSD17B12 MEF2B GFI1 NIT1 ELF3 CDK4 TP63 PARPBP STXBP3 PDGFRA IL10RB SOS1 ZSWIM7 ARID1B TP73 ERBB2 TGM1 NMNAT1 CLTB RUNX1T1 SSH1 OTX2 PRPS2 XBP1 RHOF RELA SPATS1 HNF1A PAX3 VGF TDP2 MDM2 RUNX2 LIPM TCF3 AGPAT1 TAF7L PIK3CA CSTF2 MIEN1 HIPK3 PTDSS2 GPBAR1 FBXO42 KRAS TTC7A SACK1D SNAP29 OXSR1 RAB21 ARL4C SCAP RAD54L2 RAF1 PDS5A DOCK2 SOX2 RPL22L1 ABHD11 XKR7 VGLL3 CCND2 CCNE1 TP53 ZBTB38 GSE1 DMXL1 FOXA1 BRAF SP110 RCN2 MAF LPGAT1 SLC16A1 TUBB4B BUD31 ITPK1 HMGA2 SEPHS2 PPA2 SEC24C MSMO1 DUSP9 EIF2AK4 SIRT7 IL36A NRAS SPI1 POU2F3 RAB4A PAK2 USP18 SATB2 SKP2 RAB34 BATF3 LRRC1 SPTSSA TMEM170B CNR1 TBX3 VPS4B IGF1R DHRS1 TLE3 BCL2 FBXL5 RASA2 DKK1 VDAC2 XPR1 IRF2BP2 POU2AF3 ITPRIPL1 IRF9 SLC5A3 NUP37 FAM9A ZNF138 UXS1 MAP3K20 COPS9 PIK3CB ISG15 KCTD4 CFLAR TMEM240 IRAK1 THAP3 BAMBI NAMPT NFKB1 PRDX6 GTSE1 PHLDB1 C17orf58 SLC30A9 MICU1 ITGB5 ALG12 ZDHHC17 PSMB5 MET THAP7 NFIB CUL4B DUSP4 MAML2 ARHGDIA SLC33A1 CCND1 SKIC3 RELB C7orf25 MAGEH1 SURF4 PRR7 PPM1D STAT3 CEP78 HOXC10 UROS INPP4A UBIAD1 IKBKG SEC23A PPCDC LMNA GRHPR POU2AF2 LIFR TFAP2C ADTRP SAXO2 SQSTM1 KBTBD2 SLC20A1

Column: 41467_2021_21898_MOESM6_ESM.xls-ComBat_QN_PC1_PC2-Unnamed_11
Caption: using CRISPRcleanR compared to CCR-JACKS (largest p-value 1.0e-14, proportion test) or CERES (largest p-value **3**)  Supplementary Data 3
Genes (195): SOS1 CHKA RASA2 WRAP73 GRHPR ITGB5 CDK4 ITPRIPL1 SPRING1 XBP1 PTDSS2 FOXA2 MYRF HYKK DNM1 PSMB5 RAB23 RUSC1 MZT1 MYB ACVR1B RPS16 NMNAT1 SYVN1 ZNF728 KRT83 CEBPA THAP7 VSTM2L PRKRA PTRH2 PIP5K1B POU2AF2 IRF9 MKRN2OS NABP2 IL10RB CCND2 PDRG1 ALDH18A1 LRP8 HDAC1 SLC33A1 RAB21 TUBA1A TFAP2A ME1 SOX2 CPD CD46 PPM1D RUNX1T1 ITPA ARHGDIA PAK2 KRAS RELB TTC7A FBXL5 ZBTB38 E2F3 PDS5A EFR3A ACSL4 VDAC2 MASTL CCND1 SATB2 ELF3 TP53 PIK3CA SLC39A6 SLC16A1 FBXO42 DOCK5 ASCL5 SS18L1 ZNF324 AVEN IGF1R DHRS1 RUNX2 PARD6B STAG1 ZMYND8 FGFR1 GAB1 ZEB1 CHEK2 RHOF CDIN1 PEX12 XPR1 RAB18 NFIB PUS3 NPB SQSTM1 STAT3 FAM9A SLC12A7 MEF2B MDM4 MAF SEC23A ZSWIM7 TGM1 KIF5A SAXO2 FOXA1 LRRC1 STEEP1 BCL6 AGPAT1 WRN FAM149B1 PDE12 NRAS RALY TDP2 POU2F3 H2AC15 UBE2Q1 ZEB2 HDDC2 PPWD1 ZNF519 SNRPD2 KLK15 TES DUSP1 CRTC3 FLI1 PSMA3 ARID1B MIEN1 SLC17A5 UXS1 RAB34 PRR7 BCR NPR1 HYCC2 LTO1 MSMO1 STAT2 JUP VGLL3 DLL1 CHD7 LRRC57 LMNA HOXB13 TUBB4B IRS1 SURF4 CTBP1 JAK1 SLC4A1AP ENTR1 DONSON DRP2 DDX39A IRF2BP2 CASS4 HNF1A GNAQ SNX29 PCNA SNRPE KDELR2 SPI1 SCLY RAF1 HNF1B SMARCA2 MDM2 SMAD7 TCF7L2 NFKB1 ISG15 MYLIP ATP6V1B2 CFLAR PAFAH1B1 CA5A ITSN2 PTDSS1 ERBB2 NR3C1 PCNP POU2AF3 KCNK12 VPS4B MET

Column: 41467_2021_21898_MOESM6_ESM.xls-ComBat_QN_PC1_PC2-Unnamed_21
Caption: using CRISPRcleanR compared to CCR-JACKS (largest p-value 1.0e-14, proportion test) or CERES (largest p-value **3**)  Supplementary Data 3
Genes (188): KDELR1 TMEM164 MAF SPTSSA BNC2 PTDSS2 KLLN LDHB NFKB1 PSAT1 ZSWIM7 ADIPOR2 ELF3 KCNK12 RASA2 ZBTB38 MICU1 SOX2 NUP37 EAF2 PDS5A FGF19 DTL SLC12A7 UBIAD1 TBX3 SRD5A3 POU2AF2 DUSP4 JUP PSMB5 CEP78 CHM SKIC2 VPS4B C17orf58 MEF2B PPCDC DUSP1 CSTF2 IRS1 CD46 CEBPA VPS4A DUSP5 PHLDB1 PAX3 SLC20A1 E2F3 SLC39A6 PIK3CA THAP3 HOXC10 TCF7L2 LRRC57 FZD5 LIN7B SEC24C STAG1 MZT1 TAS2R10 FGFR1 KBTBD2 FGFR3 SATB2 UXS1 ARHGDIA ACOX1 NCOA4 ZEB1 TUBB4B MAML2 OTX2 SLC4A8 SLC30A9 SMCHD1 RUNX2 PAX7 HES1 GPBAR1 ISG15 TTC7A SSH1 DLL1 KLHDC3 MDM4 POU2F3 BCL6 CDK4 ENTR1 IRF2BP2 SMAD7 PPM1D SMARCA2 HNF1A GATA1 DOCK2 WSB2 SLC25A28 ARL4C XPR1 KIF5A CTBP1 SAMD4B ECHS1 AGPAT1 ITSN2 SLC35A1 DMXL1 MDM2 WRN SMARCAL1 SNAI2 MAGEH1 SKIC3 MBD6 GAB1 RAF1 SCFD2 STAT5B IGF1R LRP8 PSMD10 FEM1C RHOF LIPM SEPHS2 TP53 CLTB NFIB ZEB2 FURIN ZNF521 CCNE1 NRAS WDR73 SACK1D XBP1 DKK1 PIM2 SDF2L1 ARID1B PIK3CB BCL2 KRAS RAB21 SEC23A MSMO1 ACSL4 HIPK3 SLC16A1 CCND2 ERBB2 GSE1 NIT1 PARD6B L3MBTL1 RUNX1T1 POU2AF3 AARD UAP1 DERL1 SEC23B VGLL3 SQSTM1 CCND1 PRKRA PAK2 TFAP2C BRAF SLC5A3 CPD IRF9 FBXO42 DOCK5 TP63 CDIN1 LMNA MET BATF3 SPI1 ERBB3 UROS VDAC2 STAT3 ALDH18A1 IRF2 GRHPR
